Paper: PMC7941241
Gene lists read by software from the paper's tables and supplementary files (Rummagene). Names were converted to human gene symbols, whatever the organism studied; row order is not kept.

Column: CPR-54-e12988-s012.docx-1-Gene
Caption: dataset, mRNA‐array (CGGA2) dataset and mRNAseq_693 (CGGA3); http://www.cgga.org.cn/) and NCBI GEO (GSE108474; https://www.ncbi.nlm.nih.gov/gds) (Table **S1**)  Table S1‐S4  Click here for additional data file
Genes (24): BMAL2, CSNK1D, CRY1, TIMELESS, FBXL3, BHLHE40, BHLHE41, PER2, NPAS2, DBP, CRY2, RORB, CLOCK, PER1, RORA, TEF, HLF, NFIL3, NR1D1, NR1D2, BMAL1, CSNK1E, RORC, PER3
